Paper: PMC11329457
Gene lists read by software from the paper's tables and supplementary files (Rummagene). Names were converted to human gene symbols, whatever the organism studied; row order is not kept.

Column: 12672_2024_1221_MOESM1_ESM.docx-0-Table_S2_A_list_of_325_M2-like_TAM-associated_differentially_expressed_genes
Genes (324): ABCA8 ABI3BP ACOX2 ACTG2 ADAMTS1 ADAMTS2 ADAMTS8 ADAMTSL2 ADAMTSL3 ADCY1 ADCY5 ADH1B ADHFE1 AFF3 AGTR1 AKAP6 ANGPTL1 ANGPTL7 ANK2 ANKRD35 ANTXR1 APOBEC2 ARHGAP22 ARK2C ARL4D ARMCX1 ASB2 ASB5 ASPA ATOH8 ATP1A2 ATP6V1G2 BARX1 BCHE BEX4 BHMT2 BMP4 C14orf132 C1QTNF4 C1QTNF7 C7 CACNA2D3 CADM2 CADM3 CAND2 CAPN11 CARTPT CASQ2 CBX7 CCL15 CD36 CDH10 CDH11 CDH19 CDH6 CDO1 CFB CFD CGNL1 CHST1 CHSY3 CKB CKMT2 CLEC11A CLEC3B CNN1 CNTN1 COL10A1 COL11A1 COL12A1 COL4A5 COL4A6 COL5A3 COL8A1 COMP CORIN CPT1C CPXM1 CRISPLD1 CRTAC1 CRYAB CST2 CTHRC1 CXCL12 CYBRD1 CYP11A1 DAAM2 DACT1 DACT3 DES DLG2 DMPK DNAJB5 DPT DUSP26 EFS ELF3 EPHB1 F2RL2 FABP4 FADS1 FAM107A FAP FBXL22 FCER1A FGF2 FHL1 FLNC FMO1 FNDC1 FNDC5 FOXF1 FOXF2 FOXP2 FOXS1 FSTL3 FXYD6 GAS1 GDF10 GFRA2 GFRA3 GGT5 GHR GLI1 GLIS3 GNAO1 GNG7 GPM6B GREM1 GSTM2 GSTM5 GYPC HAND2 HEY1 HEYL HLF HOXA4 HSPA2 HSPB2 HSPB3 HSPB6 HSPB7 HSPB8 INHBB ITGA11 ITGA8 ITGBL1 JAM2 JPH2 KCNA5 KCNB1 KCND2 KCNK3 KCNMA1 KCNMB1 LEF1 LIMS2 LMOD1 LOX LRFN5 LRRC15 LY6H LYVE1 LZTS1 MAB21L2 MAL MAMDC2 MAOB MAP6 MAPK10 MAPK4 MAPT MATN3 MEX3B MFAP2 MFAP4 MFAP5 MMP11 MMRN1 MRGPRF MSC MSRB3 MYH11 MYLK MYOC MYOCD MYOM1 MYRIP NAALADL1 NAV1 NDN NDRG4 NKX2-5 NLGN1 NME5 NOX4 NPAS4 NPTX1 NPY NTN1 NUAK1 NXPH3 OLFML2B P2RY14 PCDH17 PCOLCE2 PCP4 PDE2A PDK4 PDLIM3 PDLIM4 PDZD4 PDZRN3 PDZRN4 PEG3 PENK PGM5 PHYHD1 PI16 PKNOX2 PLA2G5 PLAC9 PLCD4 PLCXD3 PLN PLP1 PMP2 PNCK PNMA2 POPDC1 PPP1R14A PPP1R1A PPP1R3C PRDM8 PRELP PRPH PRRX1 PRRX2 PRUNE2 PSD PTCHD1 PTGS1 PTN RAB9B RARRES1 RASEF RBM20 RBM24 RBP7 RBPMS2 RCAN2 REEP1 REEP2 RGMA RGS16 RIC3 RND2 RNF150 RPRM RSPO2 RYR2 SALL2 SCN2B SCUBE2 SEMA5A SERPINE1 SFRP1 SFRP4 SGCA SH3GL2 SHISA2 SHISA3 SLC16A9 SLC22A17 SLC25A4 SLC8A2 SLITRK3 SLITRK5 SMOC2 SNAP91 SOBP SORBS1 SORBS2 SORCS1 SOX10 SOX15 SPHK1 SPON1 SRPX SSBP2 SST STC2 STMN2 SULF1 SYNGR1 SYNPO2 TAC1 TACR2 TAGLN TCEAL2 TCEAL6 TCEAL7 TGFB3 TGFBR3 THBS2 TIPE3 TM4SF18 TMEM100 TMEM119 TMEM169 TMEM200A TMEM25 TMOD1 TYRP1 VCAN VIP VIPR2 WNT2 WNT5A ZBTB16 ZBTB46 ZNF471 ZNF536 ZSCAN18
